Gene lists read by software from the paper's tables and supplementary files (Rummagene). Names were converted to human gene symbols, whatever the organism studied; row order is not kept.

Genes (9): C2 MT-ATP6 MT-ND1 MT-ND2 MT-ND3 MT-ND4 MT-ND4L MT-ND5 MT-ND6
Column: v1.xml-TABLE_2-Gene

Paper: PMC2906641
